Source: Rummagene, which extracts columns of genes from supplementary tables. Genes are given as human symbols even where the study used another organism, and not in the table's order.

Genes (11): TRIP12 HACE1 HUWE1 HECW2 SMURF2 HERC2 HECTD3 AREL1 UBE3B UBE3C HERC1
Column: bsr-42-bsr20221036.nxml--HECT
Caption: domain boundaries from our study and the predicted structures from AlphaFold are summarized in **Table 2**  Uniprot PROSITE and predicted AlphaFold boundaries of the HECT E3 ligase familyHERC1HERC2HERC3HERC4HERC5HERC6NEDD4NED4LITCHWWP1WWP2SMURF1SMURF2HECW1HECW2TRIP12HUWE1HACE1HECTD1HECTD2HECTD3HECTD4UBR5AREL1G2E3UBE3BUBE3CE6AP

Genes (26): SMURF1 HECTD2 SMURF2 TRIP12 HUWE1 HECTD3 AREL1 HERC5 HACE1 UBE3C WWP2 HERC6 G2E3 HECTD1 HECW1 HERC3 UBR5 NEDD4 HERC4 WWP1 ITCH HECTD4 HECW2 UBE3B HERC2 HERC1
Column: bsr-42-bsr20221036.nxml--UniProt

Paper: PMC9547173
